Paper: PMC7983037
Source: Rummagene, which extracts columns of genes from supplementary tables. Genes are given as human symbols even where the study used another organism, and not in the table's order.

Column: MSB-17-e9526-s016.xlsx-Dataset_EV1-Target
Caption: each drug from various drug‐target databases as described previously (Jaiswal et al, 2019; Dataset **EV1**)  Dataset EV1  Click here for additional data file
Genes (750): AAK1, ABCB1, ABCC1, ABCG2, ABL1, ABL2, ACAT1, ACER1, ACER2, ACER3, ACHE, ACVR1, ACVR1B, ADA, ADORA2A, AHR, AKT1, AKT2, AKT3, ALK, ALOX5, ANKK1, ANPEP, AOX1, APH1A, AR, ARAF, ARF1, ARFGAP1, ARG1, ARG2, ASAH1, ASAH2, ASAH2B, ATM, ATP1A1, ATP1A2, ATP1A3, ATP1A4, ATP1B1, ATP1B2, ATP1B3, ATP1B4, ATP5MGL, ATP6V0A1, ATR, AURKA, AURKAIP1, AURKB, AURKC, AXL, BAD, BAX, BCL2, BCL2L1, BCL2L10, BCL2L2, BCL2L2-PABPN1, BCR, BECN1, BIRC2, BIRC3, BIRC5, BLK, BMP2K, BMPR1B, BMPR2, BMX, BRAF, BRD1, BRD2, BRD3, BRD4, BRDT, BRSK1, BRSK2, BTK, CA1, CA12, CA13, CA2, CA5A, CA5B, CA6, CA7, CA9, CAMK1, CAMK1D, CAMK2A, CAMK2B, CAMK2D, CAMK2G, CAMKK1, CAMKK2, CASK, CASP3, CASP6, CASP7, CCNA1, CCNA2, CCNB1, CCNB2, CCNB3, CCND1, CCND2, CCND3, CCNE1, CCNE2, CCNH, CCNQ, CCNT1, CCR2, CD59, CDC25A, CDC25B, CDC25C, CDC7, CDK1, CDK10, CDK11A, CDK11B, CDK13, CDK14, CDK15, CDK16, CDK17, CDK18, CDK19, CDK2, CDK3, CDK4, CDK5, CDK5R1, CDK6, CDK7, CDK8, CDK9, CDKL2, CDKL5, CENPE, CERK, CERS1, CERS2, CERS3, CERS4, CERS5, CERS6, CHEK1, CHEK2, CHRM1, CHRM2, CHRM4, CHUK, CILK1, CIT, CLASP1, CLK1, CLK2, CLK3, CLK4, CLTA, CLTB, CLTC, CLTCL1, CMPK1, CNR2, COQ8A, COQ8B, CPT1A, CRBN, CREBBP, CRTC1, CRTC2, CSF1R, CSK, CSNK1A1, CSNK1D, CSNK1E, CSNK2A1, CSNK2A2, CTSL, CUL1, CXCR1, CXCR2, CXCR4, CYP17A1, CYP19A1, CYP1B1, CYP3A4, DAPK1, DAPK2, DAPK3, DCLK1, DCLK3, DDR1, DDR2, DHCR7, DHFR, DHX9, DIABLO, DMPK, DNM1, DNMT1, DOT1L, DPP4, DRD2, DSTYK, DYRK1A, DYRK1B, DYRK2, EBP, EBPL, EGFR, EGLN1, EHMT1, EHMT2, EIF2AK4, EIF4A2, EIF4E, EIF4G1, EP300, EPHA1, EPHA2, EPHA3, EPHA4, EPHA5, EPHA6, EPHA7, EPHA8, EPHB1, EPHB2, EPHB3, EPHB4, EPHB6, EPHX2, ERBB2, ERBB3, ERBB4, ERCC2, ERG, ERN1, ESR1, ESR2, ESRRA, ESRRG, ETV1, EZH2, F2R, F2RL1, FAAH, FAAH2, FASN, FER, FES, FGFR1, FGFR2, FGFR3, FGR, FKBP1A, FKBP1B, FKBP5, FLT1, FLT3, FLT4, FNTA, FNTB, FOLR1, FOLR2, FRK, FYN, GAK, GART, GFER, GHRHR, GLS, GLUL, GPER1, GPX4, GRK1, GRK4, GRK7, GSK3A, GSK3B, HASPIN, HCK, HDAC1, HDAC10, HDAC11, HDAC2, HDAC3, HDAC4, HDAC5, HDAC6, HDAC7, HDAC8, HDAC9, HIF1A, HIPK1, HIPK2, HIPK3, HIPK4, HMGCR, HMGCS1, HNF4A, HNRNPA1, HRAS, HRH2, HSP90AA1, HSP90AB1, HSP90B1, HSPA1A, HSPA1B, HSPA1L, HSPA5, HSPB1, HTR2B, IDH1, IDO1, IGF1R, IKBKB, IKBKE, IL6, INCENP, INSR, INSRR, IRAK1, IRAK3, IRAK4, ITGA5, ITGAV, ITGB1, ITGB3, ITGB5, ITK, JAK1, JAK2, JAK3, KARS1, KDM1A, KDM3A, KDM4A, KDM4B, KDM4C, KDM4D, KDM6A, KDM6B, KDR, KEAP1, KIF11, KIT, KLF5, KPNB1, L3MBTL3, LAP3, LATS1, LATS2, LCK, LDHA, LDHB, LDHC, LIMK2, LRRK2, LTK, LYN, LYPLA1, LYPLA2, MAK, MAP2K1, MAP2K2, MAP2K3, MAP2K4, MAP2K5, MAP2K6, MAP2K7, MAP3K10, MAP3K11, MAP3K12, MAP3K13, MAP3K15, MAP3K19, MAP3K2, MAP3K20, MAP3K3, MAP3K4, MAP3K5, MAP3K7, MAP3K8, MAP3K9, MAP4K1, MAP4K2, MAP4K3, MAP4K4, MAP4K5, MAPK1, MAPK10, MAPK11, MAPK12, MAPK13, MAPK14, MAPK15, MAPK3, MAPK7, MAPK8, MAPK9, MAPKAPK5, MARK1, MARK2, MARK3, MARK4, MAST1, MATK, MCL1, MDM2, MDM4, MELK, MEN1, MERTK, MET, MGMT, MINK1, MKNK1, MKNK2, MNAT1, MST1R, MTOR, MUSK, MYH1, MYH2, MYLK, MYLK2, MYLK3, MYLK4, MYT1, NAE1, NAMPT, NCEH1, NCOR1, NCOR2, NCSTN, NEK5, NEK6, NEK7, NEK9, NFE2L2, NFKB1, NFKB2, NPEPPS, NPM1, NR0B2, NR1D1, NR1H4, NR3C1, NR3C2, NRBF2, NTRK1, NTRK2, NTRK3, NUAK1, NUAK2, P2RX7, PAK1, PAK2, PAK3, PAK4, PAK5, PAK6, PARP1, PARP2, PDCD4, PDE3A, PDE3B, PDE4A, PDE4B, PDE4D, PDE5A, PDE6A, PDE6B, PDE6C, PDE6D, PDE6G, PDE6H, PDGFRA, PDGFRB, PDK1, PDK2, PDPK1, PERP, PGR, PHKG1, PHKG2, PICK1, PIK3C2B, PIK3C2G, PIK3CA, PIK3CB, PIK3CD, PIK3CG, PIK3R1, PIK3R4, PIM1, PIM2, PIM3, PIP4K2B, PIP4K2C, PIP5K1A, PKM, PKN1, PKN2, PLA2G10, PLA2G2A, PLA2G2D, PLA2G2E, PLA2G4A, PLA2G4B, PLA2G4C, PLA2G4D, PLAUR, PLD1, PLD2, PLK1, PLK2, PLK3, PLK4, POLA1, PPARD, PPID, PPM1D, PPP2CA, PPP3CA, PPP3CB, PPP3CC, PPP3R1, PPP3R2, PRKAA1, PRKAA2, PRKACA, PRKACB, PRKCA, PRKCB, PRKCD, PRKCE, PRKCG, PRKCH, PRKCI, PRKCQ, PRKCZ, PRKD1, PRKD2, PRKD3, PRKDC, PRKG1, PRKG2, PRKX, PRP4K, PRPF4, PRPS2, PSEN1, PSENEN, PSMB1, PSMB2, PSMB5, PSMB8, PSMD1, PSMD2, PTGS1, PTGS2, PTK2, PTK2B, PTK6, PTP4A3, RAC1, RAD51, RAF1, RARA, RARB, RARG, RASAL1, RELA, RET, RHOA, RIOK1, RIOK2, RIOK3, RIPK1, RIPK2, RIPK4, ROCK1, ROCK2, RORA, RORB, RORC, ROS1, RPS27, RPS6KA1, RPS6KA2, RPS6KA3, RPS6KA4, RPS6KA5, RPS6KA6, RPS6KB1, RPS6KB2, RRM1, RRM2, RXRA, RXRB, RXRG, S1PR1, S1PR2, S1PR3, S1PR4, S1PR5, SBK1, SCARB1, SERPINA6, SF3B3, SGK1, SGK3, SHBG, SHH, SIGMAR1, SIK1, SIK2, SIK3, SIRT1, SIRT2, SKP1, SLC19A1, SLC46A1, SLC47A1, SLC5A1, SLC7A11, SLK, SMO, SPHK1, SPTLC1, SPTLC2, SPTLC3, SRC, SRD5A1, SRD5A2, SRMS, SRPK1, SRPK2, SRPK3, SSTR1, SSTR2, SSTR3, SSTR4, SSTR5, STAT3, STAT5A, STK10, STK11, STK16, STK17A, STK17B, STK24, STK25, STK26, STK3, STK33, STK35, STK39, STK4, SYK, TACC3, TAOK1, TAOK2, TAOK3, TASP1, TBK1, TBKBP1, TEC, TEK, TERT, TESK1, TGFB1, TGFBR1, TIAM1, TIE1, TLK2, TNF, TNFRSF10B, TNIK, TNK1, TNK2, TNKS, TNKS2, TNNI3K, TOP1, TOP2A, TOP2B, TP53, TRAP1, TRIO, TRPC6, TRPM6, TRPV4, TSPO, TSSK1B, TSSK2, TTC14, TTK, TUBA1A, TUBA1B, TUBA1C, TUBA3C, TUBA3D, TUBA3E, TUBA4A, TUBB, TUBB1, TUBB2A, TUBB2B, TUBB3, TUBB4A, TUBB4B, TUBB6, TUBB8, TXK, TXN, TYK2, TYMS, TYRO3, UBA1, UCHL5, UGCG, ULK1, ULK2, ULK3, USP10, USP13, USP14, USP5, USP7, USP9X, UVRAG, VCP, VDAC1, VDAC2, VDR, VRK2, WEE1, WEE2, WNT3A, WRN, XIAP, XPO1, YES1, ZAP70

Column: MSB-17-e9526-s003.xlsx-Dataset_EV3-Gene
Caption: pan‐cancer and breast cancer tumor types, totaling to a set of 201 genes (Dataset **EV3**)  Dataset EV3  Click here for additional data file
Genes (298): ABL1, ACVR1, ACVR1B, ACVR2A, AJUBA, AKT1, ALB, ALK, AMER1, APC, APOB, AR, ARAF, ARHGAP35, ARID1A, ARID2, ARID5B, ASXL1, ASXL2, ATF7IP, ATM, ATR, ATRX, ATXN3, AXIN1, AXIN2, B2M, BAP1, BCL2, BCL2L11, BCOR, BRAF, BRCA1, BRCA2, BRD7, BTG2, CACNA1A, CARD11, CASP8, CBFB, CCND1, CD70, CD79B, CDH1, CDK12, CDK4, CDKN1A, CDKN1B, CDKN2A, CDKN2C, CEBPA, CHD3, CHD4, CHD8, CHEK2, CIC, CNBD1, CNOT9, COL5A1, CREB3L3, CREBBP, CSDE1, CTCF, CTNNB1, CTNND1, CUL1, CUL3, CYLD, CYSLTR2, DACH1, DAZAP1, DDX3X, DHX9, DIAPH2, DICER1, DMD, DNMT3A, EEF1A1, EEF2, EGFR, EGR3, EIF1AX, ELF3, ELOC, EP300, EPAS1, EPHA2, EPHA3, ERBB2, ERBB3, ERBB4, ERCC2, ESR1, EZH2, FAT1, FBXW7, FGFR1, FGFR2, FGFR3, FLNA, FLT3, FOXA1, FOXA2, FOXQ1, FUBP1, GABRA6, GATA3, GNA11, GNA13, GNAQ, GNAS, GPS2, GRIN2D, GTF2I, H1-2, H1-4, H3-3A, H3-5, HGF, HLA-A, HLA-B, HRAS, HUWE1, IDH1, IDH2, IL6ST, IL7R, INPPL1, IRF2, IRF6, JAK1, JAK2, JAK3, KANSL1, KDM5C, KDM6A, KEAP1, KEL, KIF1A, KIT, KLF5, KMT2A, KMT2B, KMT2C, KMT2D, KRAS, KRT222, LATS1, LATS2, LEMD2, LZTR1, MACF1, MAP2K1, MAP2K4, MAP3K1, MAP3K4, MAPK1, MAX, MECOM, MED12, MEN1, MET, MGA, MGMT, MLH1, MSH2, MSH3, MSH6, MTOR, MUC6, MYC, MYCN, MYD88, MYH9, NCOR1, NF1, NF2, NFE2L2, NIPBL, NOTCH1, NOTCH2, NPM1, NRAS, NSD1, NSD2, NUP133, NUP93, PAX5, PBRM1, PCBP1, PDGFRA, PDS5B, PGR, PHF6, PIK3CA, PIK3CB, PIK3CG, PIK3R1, PIK3R2, PIM1, PLCB4, PLCG1, PLXNB2, PMS1, PMS2, POLE, POLQ, POLRMT, PPM1D, PPP2R1A, PPP6C, PRKAR1A, PSIP1, PTCH1, PTEN, PTMA, PTPDC1, PTPN11, PTPRC, PTPRD, RAC1, RAD21, RAF1, RARA, RASA1, RB1, RBM10, RET, RFC1, RHEB, RHOA, RHOB, RIT1, RNF111, RNF43, RPL22, RPL5, RPS6KA3, RRAS2, RUNX1, RXRA, SCAF4, SETBP1, SETD2, SF1, SF3B1, SIN3A, SMAD2, SMAD4, SMARCA1, SMARCA4, SMARCB1, SMC1A, SMC3, SOS1, SOX17, SOX9, SPOP, SPTA1, SPTAN1, SRSF2, STAG2, STK11, TAF1, TBL1XR1, TBX3, TCF12, TCF7L2, TENT5D, TET2, TGFBR2, TGIF1, THRAP3, TLR4, TMSB4X, TNFAIP3, TP53, TRAF3, TSC1, TSC2, TXNIP, U2AF1, UNCX, USP9X, VHL, WT1, XPO1, ZBTB20, ZBTB7B, ZC3H12A, ZCCHC12, ZFHX3, ZFP36L1, ZFP36L2, ZMYM2, ZMYM3, ZNF133, ZNF750

Column: MSB-17-e9526-s004.xlsx-Dataset_EV14-Driver_gene
Caption: harbor these oncogenic driver mutations (Fig 6A–D and Appendix Fig S17A and B, Dataset **EV14**)  Dataset EV14  Click here for additional data file
Genes (117): ACVR1B, ACVR2A, AJUBA, AKT1, APC, AR, ARHGAP35, ARID1A, ARID5B, ASXL1, ATM, ATR, ATRX, AXIN2, B4GALT3, BAP1, BRAF, BRCA1, BRCA2, CAT, CBFB, CCND1, CDH1, CDK12, CDKN1A, CDKN2A, CDKN2C, CEBPA, CHEK2, CTCF, CTNNB1, DNMT3A, EGFR, EGR3, EIF4A2, ELF3, EP300, EPHA3, EPHB6, EPPK1, ERBB4, ERCC2, EZH2, FBXW7, FGFR2, FGFR3, FLT3, FOXA1, FOXA2, H1-2, H3-5, HGF, IDH1, IDH2, KDM5C, KDM6A, KEAP1, KIT, KRAS, LIFR, LRRK2, MAP2K4, MAP3K1, MAPK8IP1, MECOM, MTOR, NAV3, NCOR1, NF1, NFE2L2, NFE2L3, NOTCH1, NPM1, NRAS, NSD1, PBRM1, PDGFRA, PHF6, PIK3CA, PIK3CG, PIK3R1, POLQ, PPP2R1A, PRX, PTEN, PTPN11, RAD21, RB1, RPL22, RPL5, RUNX1, SETBP1, SETD2, SF3B1, SIN3A, SMAD2, SMAD4, SMC3, SOX17, SOX9, SPOP, STAG2, STK11, TAF1, TBL1XR1, TBX3, TET2, TGFBR2, TLR4, TP53, TSHZ2, TSHZ3, U2AF1, USP9X, VEZF1, VHL, WT1

Column: MSB-17-e9526-s007.xlsx-Dataset_EV12-ER_subtype_N_20
Caption: 2012, were also identified by CLIP for the ER+ and HER2+ subtypes, respectively (Dataset **EV12**)  Dataset EV12  Click here for additional data file
Genes (266): ABAT, ABCA6, ABCC11, ABCC4, ADCY7, ALAS1, ALG14, AMPD1, AMY2B, ANKRD13D, ANKS6, ANXA2, ANXA9, AP5B1, ARHGAP26, ARL13B, ARPP19, ASF1B, ATAD3A, ATAD3C, ATP11B, ATP6V1G1, BLID, BNIPL, BUB1B, C17orf107, C1orf226, C6orf141, CA12, CA3, CALCR, CAPN5, CASP4, CBL, CCDC170, CCDC82, CDC25A, CDSN, CENPV, CFAP276, CFAP90, CHEK1, CLCF1, CLDN25, CLSTN2, CMTM7, CMYA5, COL11A1, COQ3, CRIP2, CST8, CST9L, CXXC5, CYP11B2, DACH2, DCAF7, DCBLD2, DNTTIP2, DR1, DSCAM, DUSP7, EFHD1, EGR3, ELAPOR1, ELOVL2, ENTPD2, EPHA2, ERI3, ERLIN2, ESR1, ETV5, FAM227B, FKBP4, FOXA1, FOXJ2, FYRD1, G3BP1, GAPDH, GATA3, GEMIN5, GFI1, GGT6, GINM1, GLRX, GNAI1, GNL3, GPR37L1, GPX1, GREB1, GSTM3, GTF2B, H2BC11, HDAC2, HINFP, HIRA, HSPB1, HSPB8, HTRA4, IGF2BP3, IK, ISOC1, IYD, JRKL, KAT6B, KATNB1, KCNK15, KCTD3, KDM2A, KDM3A, KIAA1217, KIF12, KISS1R, KLHL18, KLHL2, KPNA5, LAMTOR1, LDHB, LMX1B, LRRC8C, LRTM2, LYSMD2, MAFF, MAP3K1, MAPT, MB, MCM7, ME1, MORN3, MRGBP, MRGPRF, MRPL51, MSI1, MSL3, MTF2, MUS81, NBPF4, NBPF6, NCAM2, NDUFAF3, NOS1AP, NPAT, NPY5R, NSMAF, NTNG1, ODR4, OLFM1, OLFML3, ONECUT1, OR2V2, OR8A1, OR8K3, OTOS, P2RX2, PATE2, PCDHA2, PCDHA6, PCMTD2, PDIA3, PDYN, PDZK1, PERM1, PEX10, PGM2L1, PGR, PIM2, PLEKHG6, PLPBP, POLD4, POLR2G, PPARA, PPM1E, PPP1CA, PPP1R3D, PPP6R3, PRDM6, PREX1, PRLR, PSMD6, PTCH1, PTK6, PTP4A2, PUS3, RAB11FIP1, RABEP1, RAD54L2, RBM24, REEP5, RELT, RFT1, RGL2, RGS2, RGS7, RHOD, RIN3, RMND1, RNF121, RPS25, RPUSD4, RRP9, RWDD3, S100A13, SCN3B, SCUBE2, SDCCAG8, SDHD, SEMA3C, SERPINA5, SERPINB13, SH3BGR, SHISA5, SIAH2, SLC18B1, SLC35E3, SLC45A3, SLC6A20, SLCO1B1, SNCB, SNRNP40, SOX3, SOX9, SPDEF, SPEF1, SPMIP5, SPO11, SSH3, SSU72, STAMBPL1, STX6, SYCP2, SYT1, TCP1, TEDDM1, TFCP2, TG, THRSP, TKT, TMA16, TMA7, TMEM123, TMEM126A, TMEM134, TMEM184B, TNFRSF1A, TPCN2, TRIM34, TRPS1, TUT4, TWF2, TXNDC12, UBE2J2, UBE4A, ULBP3, UPRT, USP8, VPS11, VWA1, WDR6, WLS, XRRA1, YBX3, ZMAT2, ZMAT4, ZNF552, ZNF577, ZNF608, ZNF644

Column: MSB-17-e9526-s007.xlsx-Dataset_EV12-HER2_subtype_N_17
Caption: 2012, were also identified by CLIP for the ER+ and HER2+ subtypes, respectively (Dataset **EV12**)  Dataset EV12  Click here for additional data file
Genes (626): AAR2, AATF, ABCC11, ABCC3, ABHD11, ABHD15, ABI3, ABL1, ABR, ACADS, ACLY, ACOX1, ACP3, ACSF2, ACTR5, ACYP1, ADAMTS18, ADAT1, ADIRF, AFMID, AKAP10, ALDOC, ALKBH5, ALMS1, ANKAR, ANKRD13B, ANKRD30B, ANKRD34A, ANKRD40, ANXA9, AOAH, AP2B1, AP4S1, APOF, APPBP2, AR, ARFGEF2, ARHGAP23, ARHGAP40, ARL4D, ARL5C, ARPC1B, ASB14, ASIP, ATAD2, ATP5MC1, ATP6V0A4, ATP6V1H, AURKA, AUTS2, B3GALNT1, B3GNT9, B4GALNT2, BAK1, BAX, BCAS1, BCO1, BICD1, BLTP2, BPIFB1, BPIFB2, BRCA1, BUD23, C16orf82, C17orf58, C20orf173, C5orf15, CACNG4, CALCOCO2, CAPZB, CASC3, CBX1, CBX2, CBX4, CCKAR, CCL15, CCNB1, CCNDBP1, CCNE2, CD164L2, CD320, CDC27, CDC37, CDC6, CDH1, CDK12, CEACAM7, CENPT, CES4A, CFAP70, CFAP74, CFDP1, CFTR, CHD6, CHRAC1, CHST14, CIMIP1, CISD3, CLTC, CNBD2, CNBP, COASY, COG4, COL6A6, COLEC10, COMT, COX11, CREB3L1, CRYBA1, CSE1L, CSF3, CSTF1, CTNNBL1, CTNND2, CTSA, CTSG, CUEDC1, CWC25, CWH43, CYB5B, CYBA, DCAF16, DCAF4L2, DDX25, DDX27, DDX52, DECR1, DERL1, DGKA, DHRS13, DHRS2, DHX35, DHX38, DHX40, DLX3, DLX4, DMPK, DNAI1, DNAJC3, DOP1B, DPY19L1, DPY19L4, DSN1, DYNC2I2, DYNLRB1, E2F1, EAPP, ECHDC1, ECHDC2, ECM1, EDEM2, EFCAB13, EFR3A, EFS, EGF, EGFR, EHMT1, EIF3E, EIF3H, EMC2, EMC9, EME1, ENKD1, EPN2, EPN3, ERAL1, ERBB2, ERBB3, ETS1, EYA2, FAM13B, FAM171A2, FAM209A, FAM222B, FAM229A, FANCA, FANCE, FASN, FBF1, FBXL20, FBXW8, FCRL4, FER1L6, FGF3, FLOT2, FOXA1, FOXN1, FPR3, FSBP, FZD6, GABRA2, GALNT17, GALNT2, GARIN1B, GATA2, GFER, GGNBP2, GGT1, GIP, GIT1, GLP2R, GLUD2, GM2A, GOLGA2, GOLGA6L2, GOLM1, GOSR1, GPATCH8, GPR160, GPR75-ASB3, GRB7, GRINA, GSDMB, GSK3A, GSTA1, HDAC10, HDAC11, HDAC8, HEATR6, HHIPL2, HILPDA, HK1, HMGCS2, HMX1, HOXB1, HOXB13, HOXB3, HOXB4, HOXB6, HOXB7, HOXB8, HOXB9, HOXC11, HPSE2, HSF1, HYAL4, IFI27L2, IFT20, IKZF1, IL31, INHBB, INO80E, INPP5J, INTS8, IRAK4, IRX4, ITGAE, KAT2A, KAT7, KATNIP, KHDC1, KIAA1210, KLHDC2, KLHL38, KRABD4, KRT222, KRT24, KRT34, KRT4, KRTAP4-1, KRTAP9-6, LAMC1, LASP1, LDLRAD1, LGALS8, LHX1, LIMCH1, LRATD2, LRRC46, LRRC59, LRRC75B, LSM12, LUC7L3, LYPD3, LYZL2, MACROH2A2, MAL2, MANBAL, MAP1LC3A, MAPK12, MARVELD1, MBLAC1, MED1, MED24, MEGF9, METTL2A, METTL2B, MGMT, MIB2, MICB, MIEN1, MIS12, MKS1, MLLT6, MLPH, MMP25, MOCS3, MRPL10, MRPL13, MRPL27, MRPL45, MRPS23, MSL1, MSN, MSX2, MTBP, MTCL2, MTERF3, MYO15B, MYO18A, MYO19, MYRIP, NAE1, NAGS, NAP1L1, NBPF10, NCOA5, NCOA6, NCOR1, NDRG3, NDUFAF6, NEK8, NFATC2IP, NFE2L1, NFE2L3, NIBAN1, NME1-NME2, NNT, NOD1, NPEPL1, NPEPPS, NSRP1, NTAQ1, NUFIP2, NUP62CL, NUP85, OPLAH, ORMDL3, OSBPL7, OSGIN2, OTUD6B, OXR1, PABPC1L, PAQR7, PCCA, PCGF2, PCLO, PDGFB, PDK2, PECAM1, PER1, PGAP3, PHB1, PHF12, PHIP, PI4K2B, PIGS, PIGU, PIGW, PIK3CA, PIP4K2B, PIRT, PKD1L3, PKDCC, PKIG, PLEKHA8, PLEKHD1, PLXDC1, PM20D2, PNMT, POLDIP2, POM121L12, POP5, PPM1D, PPP1R9B, PRAC1, PREX1, PRKCH, PRMT5, PRPSAP2, PRR15L, PRSS33, PSCA, PSKH2, PSMB3, PSMC1, PSMD3, PSPH, PTDSS1, PTP4A3, PTPRE, PXDNL, PXMP4, RAB22A, RAB28, RAB2B, RAB5IF, RABGAP1, RAD21, RAD51C, RAE1, RALGAPA1, RALGAPB, RAPGEFL1, RARA, RASD1, RBBP8NL, RBL1, RBM12B, RBM28, RFC2, RFXAP, RIC3, RIPOR3, RNF114, RNF145, RNF19A, ROCK1, RORC, RPA1, RPL19, RPL23, RPL23A, RPN2, RPRD1B, RPS6KA3, RPS6KB1, RPSA, RSAD1, RSBN1L, RUMY4, RWDD2B, SACK1D, SACS, SAMD12, SAMD14, SAPCD1, SBK1, SCGN, SCML4, SCP2, SDF2, SEBOX, SEMA3E, SEZ6L2, SF3B3, SGCB, SKIC3, SLC12A6, SLC13A3, SLC15A1, SLC25A16, SLC2A10, SLC30A8, SLC35B1, SLC35H1, SLC36A2, SLC46A1, SLC47A1, SLC52A2, SLC5A6, SLC7A13, SLC9A8, SLX4, SMCR8, SMG8, SMIM17, SND1, SNF8, SNRPB2, SNX11, SNX19, SNX31, SOCS7, SP8, SPACA7, SPAG1, SPAG5, SPATA2, SPATA20, SPDEF, SPG7, SPMAP1, SPMAP2L, SPOP, SRARP, SRC, SRCIN1, SREBF1, SRSF9, SS18L1, ST6GALNAC4, STAG2, STARD3, STAT3, STAT5B, STAU1, STK24, STX16, STXBP4, SUGP2, SULT1A1, SULT1A2, SUPT6H, SYCP2, SYNRG, TAC4, TADA2A, TAOK1, TBC1D22A, TBC1D28, TBC1D3, TBC1D31, TBC1D3B, TBC1D3F, TBC1D3G, TBC1D3H, TCAP, TDRD1, TDRD10, TELO2, TERF2, TFAP2C, TFB2M, TFF1, TFF3, TGM3, THRA, TLCD1, TLCD3A, TLK2, TMEM139, TMEM210, TMEM65, TMEM67, TMEM70, TNFAIP1, TOB1, TOM1L1, TOM1L2, TOP3A, TOX4, TP53I13, TP53INP1, TP53INP2, TP53RK, TRAF4, TRAPPC9, TRIB1, TRIL, TRIM37, TRPC4AP, TRPT1, TSEN54, TSGA13, TTC6, TTI1, TTLL6, TTPAL, TUBD1, TUBG2, TVP23B, UBE2V1, UBE2Z, UGDH, ULK2, UNK, UQCC1, URM1, USP22, USP32, UST, UTP23, VAPB, VIRMA, VMA12, VMP1, VPS4A, VSTM2L, VTN, WASF2, WDR1, WFDC6, WIPF2, WNK4, WNT9A, XPR1, XYLT2, YWHAE, YWHAZ, ZBED11, ZC3H18, ZC3HC1, ZCCHC14, ZDHHC1, ZDHHC4, ZFP64, ZFP90, ZG16B, ZHX1, ZHX2, ZHX3, ZNF160, ZNF205, ZNF207, ZNF232, ZNF287, ZNF296, ZNF41, ZNF512B, ZNF516, ZNF517, ZNF559-ZNF177, ZNF572, ZNF624, ZNF652, ZNF655, ZNF704, ZNF75A, ZNF85, ZNF875, ZNF91, ZNFX1, ZNHIT2, ZNHIT3, ZNRF2

Column: MSB-17-e9526-s007.xlsx-Dataset_EV12-TNBC_subtype_N_45
Caption: 2012, were also identified by CLIP for the ER+ and HER2+ subtypes, respectively (Dataset **EV12**)  Dataset EV12  Click here for additional data file
Genes (145): ACTR3, ADNP2, ALG11, ANKRD12, ANPEP, ARK2N, ARPC4, ATG16L1, ATG4B, ATG7, ATXN1, BCL2L1, BEND7, BMPR1A, BRIX1, C18orf21, C5orf22, CCN1, CD274, CDH2, CDK5RAP1, CDYL, CHSY1, CREB3, CSNK1G1, CST6, DAP, DCTN2, DHX9, DIP2C, DNAJA2, DPCD, DTYMK, DUSP23, DYM, EBP, EIPR1, EPG5, EPHA3, EPHA5, EVI5L, EXOC6, FASTKD3, FN1, GALK2, GALNT14, GAS1, GAS6, GDI2, GMDS, GSTK1, GTPBP4, GYG1, HACL1, HCK, HERC1, HHLA1, IER3IP1, INSR, ITGA2, ITGAV, KANK2, KIF18A, KIF21A, LEMD3, LOXL4, LRBA, LUC7L, MAGEC2, MAP7D2, MAPK1IP1L, MEX3C, MFSD6, MKRN2, MLF1, MRPS11, MTREX, MYL12B, NEDD9, NEO1, NPRL3, NSUN2, NUP210, OPTN, OR2L13, PIAS2, PIK3C2A, PITRM1, PLIN2, PLSCR5, POLL, PPP2R2D, PTAR1, RAB31, RAD1, RAD18, RASA3, RASGRF1, RB1, RDH14, RIMOC1, RMC1, RTKN2, SH2D3A, SH3BP2, SKA1, SKIC8, SKP2, SLC35D4, SMAD2, SMAD7, SMARCB1, SMIM29, SMS, SOX15, SUCLA2, SYCP2L, SYMPK, TARS1, TBC1D25, TBX18, TENT4A, THUMPD3, TM2D3, TMEM14C, TMEM168, TRAPPC8, TRIM44, TWSG1, VCL, VPS13C, WDR70, ZBTB35, ZCCHC24, ZFR, ZNF382, ZNF396, ZNF397, ZNF461, ZNF471, ZNF622, ZNF667, ZNF677, ZNF695, ZNG1B
